Gene lists read by software from the paper's tables and supplementary files (Rummagene). Names were converted to human gene symbols, whatever the organism studied; row order is not kept.

Genes (6): GAPDH, MMP3, NAMPT, NFAT5, MMP13, PTGS2
Column: oncotarget-08-55967.nxml--Gene
Caption: were amplified and detected using SYBR Premix Ex Taq™ (TaKaRa, Otsu, Shiga, Japan). The **2**  The primer sequences used for qPCR assaySirt1ReverseNAMPTNFAT5COX-2iNOSMMP-3MMP-13GAPDH

Paper: PMC5593538
